Paper: PMC8021191 (part 4 of 6)
Source: Rummagene, which extracts columns of genes from supplementary tables. Genes are given as human symbols even where the study used another organism, and not in the table's order.

Column: pone.0249558.s006.xlsx-INHA_vs_TGFBR3-Gene
Genes (1422): AAAS, ABCB1, ABCB5, ABCB8, ABCD2, ABCF2, ABCG2, ABHD11, ABHD13, ABHD16B, ABRACL, ACACB, ACAD9, ACAP2, ACAP3, ACD, ACER2, ACKR3, ACR, ACTL10, ACTL6A, ADAM23, ADAP1, ADARB1, ADCK5, ADCY2, ADCY9, ADD3, ADGRE3, ADGRF5, ADGRL4, ADI1, ADK, AFAP1, AFMID, AGK, AGL, AGPAT4, AHR, AK2, AKAP11, AKAP8L, AKIP1, AKR1A1, ALAS1, ALKBH6, ALKBH7, ANAPC10, ANAPC2, ANGPT4, ANGPTL5, ANKAR, ANKRD13D, ANKRD44, ANKRD50, ANKRD53, ANKRD54, ANKS3, ANO4, ANO6, ANTKMT, ANTXR2, AOAH, APC, APH1A, APOBEC3B, APOLD1, APPL1, ARAP2, ARAP3, ARFGAP1, ARHGAP15, ARHGAP25, ARHGAP29, ARHGDIG, ARHGEF10, ARHGEF17, ARHGEF2, ARHGEF25, ARHGEF39, ARHGEF6, ARHGEF9, ARID5B, ARK2C, ARL15, ARL6IP4, ARMC5, ARPC1A, ARPC3, ARSB, ARTN, ASB2, ASIC1, ASXL2, ATAD3A, ATAD3B, ATE1, ATF4, ATG4A, ATG4D, ATOH8, ATP10D, ATP1B2, ATP6V0C, ATP6V1C2, ATP6V1E1, ATPAF2, ATRIP, ATXN7L3, AUNIP, AVPR1A, B3GNT4, B4GALNT4, BACE1, BAK1, BAP1, BBX, BCL7B, BEND5, BET1, BEX1, BGLAP, BHLHE41, BID, BLOC1S3, BLTP1, BMP2K, BNC2, BRD10, BRD9, BRI3, BRI3BP, BRICD5, BTBD8, BTN3A1, BTN3A3, BUD31, BZW2, CACNA1H, CACNA2D1, CACNB2, CACNB3, CACYBP, CADM4, CAGE1, CALCRL, CAMK2B, CAMK2N2, CAMK4, CAPN1, CAPN10, CARD6, CASKIN1, CASP6, CASS4, CAV2, CBL, CBLC, CCDC12, CCDC137, CCDC141, CCDC24, CCDC69, CCDC78, CCDC80, CCDC86, CCL2, CCM2L, CCNK, CCR4, CCT2, CCT4, CCT5, CCT6A, CD1C, CD1D, CD200R1, CD207, CD226, CD28, CD2BP2, CD300E, CD36, CD3G, CD40LG, CD69, CD79B, CD82, CD84, CDC26, CDC37, CDCA3, CDK2AP2, CDK5, CDK5RAP3, CDKL1, CDKN2AIP, CDKN2B, CDON, CEACAM19, CENPL, CEP112, CEP120, CEP126, CEP131, CEP97, CERK, CERT1, CETP, CFAP91, CFAP97, CFL2, CH25H, CHCHD10, CHCHD2, CHCHD3, CHCHD4, CHCHD6, CHM, CHMP2A, CHMP5, CHTF18, CHTOP, CILP, CIMAP1C, CISD1, CKS2, CLEC10A, CLEC4F, CLEC9A, CLIC4, CLMP, CLOCK, CLP1, CLPP, CMC1, CMKLR1, CMTM5, CNN3, CNPY2, CNTN6, COG4, COL25A1, COL4A3, COL8A1, COLGALT2, COMMD9, COPS3, COPS5, COPS7B, COQ2, COQ4, CORO1C, COX18, COX5A, COX7A2, CPA3, CPEB3, CPED1, CPLX1, CPSF3, CRB3, CREB1, CREBL2, CREBRF, CRHBP, CRIM1, CRMP1, CRTAC1, CRYBA2, CS, CSDE1, CSF1R, CSPG4, CSRP1, CSTF2, CTDSPL, CTNND1, CTSO, CTTN, CTXN1, CUL5, CWF19L2, CX3CR1, CYB5R3, CYBB, CYCS, CYP27A1, CYP2D6, CYP4V2, CYP7B1, CYRIA, CYRIB, CYSLTR1, CYSRT1, DAB2, DALRD3, DBF4, DBF4B, DBN1, DBNL, DCTPP1, DCUN1D4, DDO, DDR2, DDX6, DECR1, DENND2C, DENND4A, DENND6A, DES, DGCR6, DHX30, DIRAS1, DIRAS3, DKC1, DLL3, DMXL1, DNAAF5, DNAJA3, DNAJB4, DNAJC27, DNASE1, DNASE1L1, DNASE1L3, DND1, DNPEP, DNPH1, DOCK10, DOCK11, DOCK2, DOK6, DPF1, DPH2, DPH7, DPP8, DPY19L1, DPYD, DRG1, DRG2, DTNB, DUSP12, DUSP28, DUSP9, DXO, DYNC1I1, DYNLT5, DYSF, E2F1, E2F5, E4F1, EBNA1BP2, ECT2, EDC4, EDIL3, EDNRA, EEIG2, EFCAB14, EFNB1, EFTUD2, EGFR, EGR1, EGR2, EHD4, EIF2AK1, EIF2B3, EIF2B4, EIF3I, EIF4A3, EIF4E, EIF4E3, EIF4G1, ELF1, ELK3, ELOVL6, EMC10, EME1, EMP1, ENDOD1, ENO1, ENO3, ENOPH1, EPB41L3, EPCAM, EPS15, ERAP1, ERP44, ESCO2, ESR1, ESRP1, ETFA, ETS1, EVI2A, EVI2B, EVI5, EVI5L, EWSR1, EXOSC1, EXTL3, EZH1, F10, F8, FAABTP, FAIM2, FAM120B, FAM228A, FAM76A, FAR2, FAT4, FBXL17, FBXL3, FBXL6, FBXO3, FBXO30, FBXO43, FBXW9, FCER1A, FCHO2, FCMR, FCN1, FCRL3, FER, FGB, FGF18, FGL2, FGR, FH, FIBIN, FIS1, FKBPL, FLI1, FLT3, FLT4, FLYWCH2, FMO2, FNDC3A, FOSB, FOXD1, FOXH1, FOXO3, FRMD3, FRMD6, FRS2, FRYL, FSCN2, FUCA2, FUOM, FYCO1, FZD10, G6PC3, GAB1, GAB2, GABPA, GABRP, GADD45G, GAPT, GARIN5A, GATM, GBP2, GBP4, GCAT, GCNT4, GCOM1, GCSAML, GET3, GFER, GGA1, GHITM, GIMAP4, GIMAP6, GIMAP7, GIMAP8, GIPC2, GIT2, GJB2, GLA, GLCE, GLIPR1, GLRX2, GLRX5, GLYCTK, GMDS, GMFG, GMPPA, GMPS, GNA14, GNAQ, GNAZ, GNB2, GNB4, GNG12, GNG2, GNG5, GNPNAT1, GNPTAB, GP9, GPC2, GPC6, GPN3, GPR142, GPR143, GPR173, GPR174, GPR20, GPR34, GPR65, GPRASP1, GPRIN3, GPS2, GPT2, GPX1, GRIN1, GRK6, GRM4, GRSF1, GSDMD, GSKIP, GSN, GSTO1, GTF2A1, GTF2E2, GTF2H4, GTF3A, GTF3C5, GTPBP2, GTPBP3, GUK1, GYPC, H1-5, H2AC21, HACD4, HACL1, HADH, HBEGF, HCFC2, HDDC3, HECTD1, HECTD2, HERPUD2, HES4, HES6, HES7, HFM1, HGS, HIF3A, HINT1, HIPK1, HIPK3, HIVEP2, HM13, HMCES, HMGB3, HNMT, HNRNPC, HPRT1, HRAS, HRC, HRH2, HSPA12A, HSPA4, HSPA4L, HTATIP2, HTR7, IARS1, IDH3B, IDH3G, IDS, IFI16, IFI27L1, IFI30, IFIT2, IFIT5, IFNAR1, IFT140, IFT172, IFT20, IGF2BP3, IGSF8, IKZF1, IKZF3, IL10RA, IL16, IL36RN, IL6ST, IL7R, ILKAP, IMMT, INO80E, INPP5B, INTS12, INTS7, IP6K2, IQGAP1, IRAG2, IRAK1, IRAK2, IRF3, ITGA1, ITGA10, ITGA2, ITGA4, ITGA6, ITGA7, ITGAM, ITGB1BP1, ITGB3, ITGB8, ITK, ITM2A, ITPRIP, IZUMO4, JADE2, JAK1, JAK2, JDP2, JPH2, KAT2A, KAT2B, KAT6A, KATNB1, KBTBD2, KCNA3, KCNA5, KCNC4, KCNJ3, KCNK3, KCNMA1, KCNN3, KCNT2, KCTD13, KCTD20, KCTD5, KCTD9, KDELR2, KDR, KDSR, KEAP1, KGD4, KIDINS220, KIF13A, KIF3C, KIFC2, KITLG, KLF10, KLF11, KLF6, KLF9, KLHDC9, KLHL14, KLHL17, KLHL28, KLHL41, KLRB1, KLRG1, KPNA3, KPNA5, KPTN, KRT1, KRT10, KSR1, LACC1, LACTB2, LAMB2, LAPTM4A, LAS1L, LCN12, LDHA, LDLRAD4, LEPROTL1, LGI4, LHFPL2, LIG1, LILRA1, LIMS2, LIPA, LMAN2, LMNTD2, LONRF3, LPP, LRCH1, LRR1, LRRC14, LRRC45, LRRC46, LRRC55, LRRC59, LRRC61, LRRC8A, LRRC8C, LSM12, LSM5, LSM6, LSR, LTBR, LXN, LY6G6C, LYPD1, LYPD6B, LYPLA2, MAD2L1, MAGI2, MAN1A2, MAP3K10, MAP3K12, MAP6D1, MAPK1, MAPK13, MAPK4, MAPKAPK3, MAPKAPK5, MARCHF8, MARS2, MASP2, MAZ, MB21D2, MBD3, MBNL1, MCM2, MCRS1, MDFIC, MDH2, MED24, MEF2C, MEOX1, MESP1, METTL14, METTL17, METTL22, METTL2A, METTL5, METTL6, MGLL, MGST1, MGST2, MIB1, MIER1, MITD1, MKS1, MLF2, MLX, MNDA, MOB3B, MOCOS, MORC3, MPEG1, MPL, MPND, MPRIP, MPST, MRPL1, MRPL15, MRPL3, MRPL32, MRPL34, MRPL35, MRPL37, MRPL39, MRPL4, MRPL42, MRPL44, MRPL54, MRPS10, MRPS18C, MRPS22, MRPS25, MRPS35, MRPS6, MRTO4, MS4A7, MSN, MSTO1, MTA2, MTCH2, MTFR1, MTG1, MTM1, MTMR14, MTX2, MYCBP, MYCBP2, MYL12B, MYOF, MYOZ1, MYOZ3, N4BP2L1, NAALAD2, NAE1, NAIF1, NANS, NAP1L3, NAT14, NAT9, NBAS, NCAPG2, NCOA1, NDN, NDUFAB1, NDUFAF4, NDUFB2, NDUFB6, NDUFS4, NDUFV2, NECAB3, NEDD4, NELFA, NES, NFATC1, NFATC4, NFE2L2, NHSL3, NID2, NIP7, NIPA2, NIPAL2, NKD1, NKIRAS2, NLGN4X, NME4, NMT2, NOG, NOL10, NOL11, NOL4L, NOL6, NOP10, NOP2, NOP56, NOTCH4, NPEPL1, NR1D2, NR3C2, NR4A3, NRIP2, NRROS, NSDHL, NT5E, NT5M, NTF3, NUP37, OAZ1, OGFOD2, OGFRL1, OMD, OR52N4, ORC5, OSER1, OSTC, OSTM1, OTUD1, OTUD4, OVOL1, OXNAD1, P2RX7, P2RY10, P2RY12, P2RY13, P2RY14, P3H4, P4HTM, PAEP, PAGR1, PARD6G, PCCB, PCDHB15, PCDHB3, PCDHB4, PCDHB6, PCED1A, PCGF5, PCM1, PCNA, PCSK1, PCSK2, PCTP, PCYT1B, PDCD10, PDCD1LG2, PDE10A, PDE5A, PDSS1, PDZD11, PEAR1, PEMT, PER3, PFDN4, PGAM1, PGAM5, PGD, PGF, PGK1, PHACTR1, PHKG2, PHLDA2, PICK1, PIDD1, PIF1, PIK3CA, PIK3CG, PIK3IP1, PIK3R1, PIP4K2A, PJA2, PKIB, PKIG, PKN2, PLA2R1, PLAC1, PLAC8, PLBD1, PLEK2, PLEKHA2, PLEKHB2, PLEKHH2, PLEKHO2, PLGRKT, PLSCR4, PLXDC2, PLXNC1, PMM2, PMP2, PNPO, PNRC1, POFUT3, POLB, POLD2, POLE3, POLG2, POLK, POLR2E, POLR3K, POMP, POR, PPARGC1A, PPCS, PPFIA3, PPIA, PPID, PPIE, PPM1F, PPME1, PPP1CA, PPP1R12B, PRCD, PRDM12, PRICKLE3, PRIM2, PRKACB, PRKCB, PRKCE, PRKCSH, PRKG1, PRKRIP1, PRPF31, PRPF40B, PRR13, PRR14, PRR29, PRR7, PRRT1, PRRX1, PRSS35, PRX, PSMA1, PSMA2, PSMA3, PSMA5, PSMB1, PSMB10, PSMB2, PSMB8, PSMC2, PSMC3IP, PSMC4, PSMD10, PSMD11, PSMD12, PSMD14, PSMD2, PSMD8, PSMD9, PSME1, PSME2, PSME3, PSRC1, PTAR1, PTCH2, PTDSS1, PTGER3, PTGES3, PTGS1, PTH1R, PTPN12, PTPN2, PTPN22, PTPN4, PTPRC, PTPRH, PTPRM, PTPRU, PUM2, PURA, PWWP2B, PYHIN1, PZP, QPCTL, QTRT1, R3HDM4, RAB21, RAB24, RAB26, RAB31, RAB3A, RAB5C, RAB8B, RABEP2, RABL6, RAD23B, RAD51C, RAD9A, RADIL, RAN, RAP2A, RAPGEF2, RASA1, RASA2, RASGRP3, RASGRP4, RASSF7, RB1, RBCK1, RBSN, RCAN1, RCBTB2, RCCD1, RECQL5, REL, RELL2, RFXANK, RGL1, RGS18, RGS6, RGS9, RHBDD1, RHBDD3, RHBDL1, RHBDL3, RHEB, RHOC, RHOT2, RHPN1, RIBC2, RIC1, RIN2, RIPK2, RMI1, RNASEH2C, RNF11, RNF112, RNF152, RNF182, RNF25, RNF38, RNFT2, ROCK1, ROCK2, RPA3, RPAIN, RPL10, RPL27A, RPN1, RPP40, RPS3A, RPS6KA1, RPS6KA4, RRM2, RSBN1, RTCB, RTN4IP1, RUNDC3A, RYR3, S100A11, SAMD10, SAMD14, SAMD9, SAMHD1, SAP18, SAR1B, SBSPON, SCAF1, SCAF11, SCARA3, SCO1, SCOC, SCRIB, SCRN2, SDHA, SDHAF3, SDHAF4, SDR39U1, SEC23A, SENP3, SEPHS2, SERINC1, SERP1, SERTAD2, SERTAD3, SETD6, SF3B5, SGCB, SGK1, SGK3, SGSH, SGSM3, SH2B1, SH2B3, SH3D19, SH3GLB1, SH3PXD2A, SH3RF3, SHC4, SHISA4, SIRPB2, SIRT7, SKIC3, SKIDA1, SLC10A6, SLC18A2, SLC25A3, SLC25A33, SLC25A35, SLC25A5, SLC2A13, SLC2A9, SLC30A4, SLC35A1, SLC35A2, SLC35H1, SLC39A11, SLC3A2, SLC4A5, SLC5A3, SLC6A8, SLC75A1, SLC8A1, SLC8A3, SLC9A9, SLC9B2, SLCO1C1, SLFN5, SLIT3, SLITRK4, SLITRK5, SLK, SLMAP, SMAD9, SMARCA2, SMC5, SMPD2, SMS, SMUG1, SNAP25, SNED1, SNF8, SNRNP27, SNRPA, SNRPG, SNX11, SNX18, SNX20, SNX22, SNX7, SNX8, SOCS5, SORBS3, SOX13, SPAG7, SPAG9, SPATA20, SPDEF, SPN, SPNS1, SPOP, SPR, SPRED1, SPRY2, SPTBN1, SPTLC3, SRGN, SRPK3, SRRT, SSBP1, SSPN, ST8SIA4, STAG1, STAP2, STARD3, STAT5B, STEAP4, STIP1, STK17B, STK25, STK32C, STK39, STOM, STRN, STRN4, STX11, STX12, STXBP2, STYXL1, SUGP1, SULF1, SULT1A1, SULT1A2, SURF6, SUSD6, SUV39H2, SWSAP1, SYDE2, SYN3, SYNE4, SYNGAP1, SYNGR2, SYNJ1, SYT5, SYTL4, TALDO1, TARBP2, TBC1D5, TBC1D7, TBCD, TBX2, TBX4, TCF7L1, TCP1, TDRD10, TELO2, TERT, TESPA1, TFG, TFPI, TGFBR2, THAP3, THBS1, THOC7, THUMPD3, TICRR, TIMM21, TIMMDC1, TIMP4, TIPE3, TJP3, TLL1, TLR10, TLR3, TLR4, TM4SF18, TMA16, TMCC3, TMED3, TMED9, TMEM109, TMEM120A, TMEM126B, TMEM127, TMEM132A, TMEM132B, TMEM132E, TMEM138, TMEM154, TMEM165, TMEM175, TMEM200A, TMEM245, TMEM41A, TMEM54, TMEM70, TMEM9, TMTC3, TMX2, TNFAIP3, TNFRSF12A, TNFSF8, TNIK, TNN, TNNT3, TNR, TNS2, TOR3A, TP53I13, TPD52, TPSAB1, TRABD, TRAF5, TRAF6, TRAIP, TRAPPC4, TRHDE, TRIB3, TRIM13, TRIM22, TRIM23, TRIM27, TRMT1, TRMT10C, TRMT2A, TRMU, TROAP, TRPS1, TSG101, TSLIG3B, TSPAN12, TSPO, TSR2, TTC9C, TWF1, TXN, TXNDC9, TXNL1, TXNRD2, TYSND1, U2AF1L4, UBALD1, UBE2A, UBE2N, UBE2V2, UBE2Z, UCHL3, UCKL1, UCN, UGCG, ULK2, UNC119, UNC5C, UPP1, UQCC1, UQCRC2, USHBP1, USP12, USP25, USP6NL, UTP14C, UTP18, UVRAG, VAMP3, VAMP8, VASH1, VAV3, VBP1, VCAM1, VDAC1, VDAC3, VGF, VPS16, VPS33B, VPS9D1, VRK1, WASF2, WBP1, WDR19, WDR44, WDR45B, WDR47, WDR7, WDR82, WFDC1, WIPF1, WNT9B, WRAP53, WSB2, WSCD1, WSCD2, WWC3, WWTR1, XCR1, XG, XYLT2, YIPF1, YJU2B, YKT6, YRDC, YWHAQ, ZC3H15, ZDHHC17, ZDHHC20, ZFP1, ZFP2, ZFP36, ZFP36L2, ZFYVE1, ZFYVE19, ZFYVE27, ZGPAT, ZMAT3, ZNF185, ZNF333, ZNF341, ZNF408, ZNF428, ZNF444, ZNF454, ZNF467, ZNF48, ZNF483, ZNF513, ZNF536, ZNF579, ZNF660, ZNF668, ZNF699, ZNF707, ZNF76, ZNF774, ZNF777, ZNF791, ZNF804A, ZNF831, ZNFX1, ZSCAN16, ZSWIM1, ZSWIM3, ZYG11B

Column: pone.0249558.s006.xlsx-INHA_vs_ENG-Gene
Genes (1682): AADAT, AASDHPPT, ABCB1, ABCB10, ABCB4, ABCB7, ABCC2, ABCD3, ABCE1, ABCF2, ABCG2, ABCG4, ABHD17B, ABHD3, ABI1, ABI3, ABRACL, ACBD5, ACBD7, ACKR3, ACTL6A, ACTR6, ACVR2B, ACYP1, ADAM23, ADAMTS12, ADAMTS14, ADAP2, ADARB1, ADAT2, ADCY9, ADGRA3, ADGRE2, ADGRF5, ADGRL4, ADI1, ADK, ADNP2, ADORA2A, ADORA3, ADRB2, ADSS2, AFAP1, AFMID, AGBL5, AGK, AGL, AGPAT4, AGPAT5, AHI1, AK2, AK3, AKIRIN1, ALG10, ALOX5AP, ANAPC10, ANGPT4, ANK3, ANKIB1, ANKRD27, ANKRD28, ANKZF1, ANP32A, ANTXR2, ANXA7, AOAH, AP1G1, AP3M1, AP5M1, APBB1IP, APH1A, APIP, APOLD1, APPL1, ARAP3, ARCN1, AREL1, ARHGAP15, ARHGAP25, ARHGAP30, ARHGAP4, ARHGAP9, ARHGDIB, ARHGEF1, ARHGEF17, ARHGEF25, ARHGEF39, ARHGEF5, ARHGEF6, ARL11, ARL14EP, ARL15, ARL5A, ARL5B, ARMC1, ARMC10, ARPC1A, ARSB, ASB2, ASCC3, ASNSD1, ATAD1, ATAD2B, ATAT1, ATE1, ATF1, ATG3, ATG5, ATOH7, ATOH8, ATP11B, ATP13A3, ATP1B2, ATP6V1A, ATP6V1C2, AUNIP, AVL9, AVPR1A, AZIN1, AZIN2, B3GNT5, BACE1, BAZ1B, BCAS2, BEGAIN, BEST3, BET1, BIRC2, BLTP3A, BLTP3B, BLZF1, BNC2, BPNT1, BPNT2, BRAF, BRCC3, BRD8, BRI3BP, BRIP1, BROX, BRWD3, BSPRY, BST1, BTBD10, BTBD8, BTK, BUD31, BZW1, BZW2, C1D, C1GALT1, C1GALT1C1, C1QB, C1QTNF4, C1QTNF6, C3AR1, C5AR1, CAAP1, CACNA1H, CACYBP, CAGE1, CALCRL, CAMK4, CAPRIN1, CAPZA1, CARD6, CASP6, CASS4, CBFA2T2, CBLC, CBLL1, CC2D2B, CCDC102A, CCDC117, CCDC14, CCDC150, CCDC184, CCDC47, CCDC6, CCDC69, CCDC77, CCDC80, CCDC90B, CCL19, CCL2, CCL22, CCM2L, CCNC, CCNG1, CCNK, CCNL1, CCR1, CCT2, CCT4, CCT5, CCT6A, CD14, CD163, CD164, CD180, CD1C, CD1D, CD247, CD27, CD28, CD300A, CD300LF, CD36, CD37, CD3E, CD4, CD40, CD40LG, CD48, CD52, CD53, CD6, CD68, CD7, CD74, CD79B, CD86, CDC23, CDC40, CDC5L, CDC73, CDCA3, CDCP1, CDH1, CDK8, CEBPE, CEBPZ, CENPL, CENPQ, CEP112, CEP20, CEP57, CEP57L1, CEP76, CEP78, CEP83, CEP85, CEP95, CEP97, CEPT1, CERKL, CERS6, CETN3, CETP, CFAP36, CFAP97, CH25H, CHAMP1, CHCHD2, CHCHD3, CHCHD4, CHMP4C, CHMP5, CHORDC1, CHTOP, CHUK, CIITA, CILP, CISD1, CKAP5, CKS2, CLDN4, CLEC10A, CLEC11A, CLEC2B, CLEC4A, CLEC4F, CLEC9A, CLMP, CLP1, CMC1, CMKLR1, CMPK1, CMTM5, CMTR2, CNIH1, CNOT11, CNOT7, COBL, COG5, COG6, COL8A1, COMMD8, COPS2, COPS3, COPS4, COPS5, COQ2, CORO1A, COX18, COX5A, COX7A2, CPA3, CPED1, CPSF2, CPSF3, CRB3, CREB3L4, CREBZF, CRHBP, CRLF1, CRMP1, CRYBB1, CRYZ, CS, CSF1, CSF1R, CSNK1G1, CSNK1G3, CSPG4, CSRP1, CST7, CSTF2, CTH, CTR9, CUL4A, CUL5, CX3CR1, CXCR3, CYB5R3, CYB5R4, CYBB, CYCS, CYP2R1, CYP46A1, CYP4F22, CYRIA, CYRIB, CYSLTR1, CYSLTR2, CYTH4, CYTIP, DAB2, DARS1, DBF4, DBF4B, DBR1, DBT, DCANP1, DCK, DCPH1, DCTPP1, DCUN1D4, DDAH1, DDB1, DDI2, DDR2, DDX1, DDX10, DDX18, DDX21, DDX55, DDX59, DECR1, DEK, DENND1B, DERA, DES, DFFA, DHX36, DHX9, DIS3, DKC1, DLAT, DLD, DLG4, DLL1, DNAAF5, DNAJA1, DNAJA3, DNAJC16, DNAJC21, DNASE1L3, DNMT3B, DNTTIP2, DOCK10, DOCK2, DOCK7, DOCK8, DOK2, DOK6, DPEP2, DPH2, DPH5, DPT, DR1, DRG1, DSC2, DSG2, DTD2, DTNB, DUSP12, DYM, DYNLT5, DYSF, DZANK1, DZIP1L, E2F1, E2F5, EAF1, EBAG9, EBF4, EBI3, EBNA1BP2, ECT2, EDIL3, EDNRA, EFNB1, EFTUD2, EGFL7, EGR2, EHD1, EHD4, EHF, EHHADH, EI24, EIF2A, EIF2AK1, EIF2AK2, EIF2S1, EIF3A, EIF3E, EIF4A3, EIF4E, EIF4G1, EIF5, ELF3, ELK3, ELMOD2, ELOVL6, ELOVL7, EMC2, EME1, EMP1, EMP3, ENOPH1, ENPP4, ENTPD5, EPB41, EPB41L3, EPCAM, EPRS1, ERCC3, ERGIC2, ERI1, ERLIN1, ERMP1, ESCO2, ESR1, ESRP1, ETAA1, ETFA, ETNK1, ETS1, EVI2A, EVI2B, EVL, EXOC1, EXOC3L1, EXOC6, EXTL1, EYA3, F10, FAF1, FAM135A, FAM161A, FAM185A, FAM219A, FAM228A, FAM43B, FAM76B, FAM78A, FAM91A1, FAT4, FBXL4, FBXO16, FBXO28, FBXO43, FBXO45, FBXW9, FCER1A, FCER1G, FCGR2A, FCGR2B, FCGR2C, FCGR3A, FCMR, FCN1, FCRL6, FECH, FERMT3, FES, FGF18, FGL2, FGR, FH, FHOD1, FIBIN, FIP1L1, FKTN, FLI1, FLT3, FLT3LG, FLT4, FMO2, FNTA, FPR1, FPR3, FRK, FRMD6, FRRS1, FRS2, FSCN1, FSD1L, FUBP1, FUCA2, FUT7, FZD2, G0S2, G2E3, G3BP1, GABPB1, GAL3ST4, GALNT16, GALNT7, GAN, GAPT, GART, GATC, GCA, GCLC, GCLM, GDAP2, GDF9, GDI2, GFM1, GFM2, GFPT1, GHITM, GIMAP4, GIMAP6, GIMAP7, GIMAP8, GIT2, GLIPR1, GLOD4, GLRX2, GLUD1, GMFB, GMFG, GMPS, GNA14, GNAI3, GNG2, GNGT2, GNPNAT1, GOLGA4, GOLPH3L, GOSR1, GPATCH1, GPBP1L1, GPC6, GPD2, GPHN, GPN3, GPR162, GPR183, GPR20, GPR34, GPR65, GPR68, GPRASP1, GPT2, GRAMD1C, GRHL1, GRSF1, GSK3B, GSKIP, GSN, GSR, GSTCD, GTF2B, GTF2E2, GTF2H1, GTF2H3, GTF3A, GTF3C5, GTPBP10, GTPBP3, GYPC, GZMK, GZMM, H2AZ2, H2BC11, HACD2, HACD3, HACL1, HADH, HADHB, HAT1, HAVCR2, HBEGF, HBS1L, HCK, HCLS1, HCN3, HCST, HDAC2, HDDC3, HES6, HGFAC, HIBADH, HINT1, HLA-DMA, HMGB1, HMGB3, HMGN4, HMOX1, HNF4G, HNRNPA1L2, HNRNPC, HNRNPH1, HNRNPK, HNRNPLL, HOMER1, HOOK1, HOXD9, HPDL, HPRT1, HPS3, HPS4, HRC, HRH2, HS2ST1, HS3ST3A1, HSD11B1, HSDL2, HSPA14, HSPA4, HSPA4L, HTATIP2, HTR7, HUS1, IARS1, IARS2, IBTK, ICE2, IDE, IDH3A, IDI2, IFT56, IFT80, IGDCC4, IHO1, IKZF1, IKZF5, IL10, IL10RA, IL12RB1, IL16, IL17RB, IL21R, IL2RB, IL7R, ILKAP, IMMT, IMPA1, ING3, INHBA, INHBC, INIP, INSIG1, INTS7, INTU, IPMK, IPO5, IPO7, IPO8, IPPK, IQCB1, IQCC, IRAG2, ISOC1, ITGA1, ITGA10, ITGA4, ITGA7, ITGAL, ITGAM, ITGAX, ITGB2, ITGB3, ITIH3, ITM2A, ITPRIP, JAG2, JAK1, JDP2, JPH2, KCNA3, KCNA5, KCNC4, KCNJ14, KCNK1, KCNMA1, KCNN3, KCTD12, KCTD17, KCTD9, KDR, KHDRBS1, KIF2A, KIF3A, KIFC3, KLF9, KLHDC10, KLHDC8A, KLHL12, KLHL27, KLHL30, KLHL8, KLRB1, KPNA1, L2HGDH, LACTB2, LAIR1, LAMB2, LAMC3, LAMP2, LAPTM5, LARP4, LARS2, LBR, LCAT, LCP2, LDHA, LDLRAD2, LDLRAD4, LGI4, LGR4, LHFPL2, LIG1, LILRA1, LILRA4, LILRA5, LILRB1, LILRB2, LILRB3, LILRB4, LIMS2, LIN54, LIN7C, LIN9, LINGO1, LMAN1, LMBR1, LMBRD2, LMO7, LNX2, LPAR2, LPXN, LRBA, LRP11, LRPPRC, LRR1, LRRC25, LRRC40, LRRC55, LRRC57, LRRC58, LRRC59, LRRC8B, LRRC8C, LRRC8D, LSM12, LSM5, LSP1, LSR, LST1, LTN1, LTV1, LXN, LY86, LY9, LY96, LYPLA1, LYRM2, LYSMD1, LZIC, MAD2L1, MAGEL2, MAGT1, MANEA, MAP3K12, MAP4K3, MAP6, MAP7, MAPK11, MAPK13, MAPKAPK5, MARCHF2, MARCHF5, MARS2, MAT2A, MATK, MBOAT2, MCM2, MCMBP, MCMDC2, MCU, MDH2, ME2, MED14, MED17, MED21, MED23, MED28, MED30, MEF2C, MEFV, MEOX1, METAP1, METAP1D, METTL15, METTL2A, METTL2B, METTL5, METTL6, METTL9, MFAP2, MFF, MFN1, MFSD8, MGME1, MGST1, MIER3, MIMS1, MIOS, MIPEP, MITD1, MKLN1, MKRN1, MKS1, MLF2, MLLT3, MMADHC, MMGT1, MMP17, MMP23B, MNDA, MOB1A, MOCOS, MPEG1, MPHOSPH10, MPP7, MPRIP, MRPL1, MRPL15, MRPL19, MRPL3, MRPL35, MRPL37, MRPL39, MRPL4, MRPL42, MRPL44, MRPS10, MRPS18C, MRPS22, MRPS35, MRTO4, MS4A7, MSH2, MSH5, MSL1, MSN, MSR1, MSTO1, MSX1, MTCH2, MTDH, MTERF2, MTFR1, MTHFD1, MTIF2, MTPAP, MTX2, MXD1, MYB, MYCBP, MYNN, MYO1F, MYO5B, MYOZ3, MZT1, NAE1, NAF1, NAMPT, NAP1L3, NAPB, NAPEPLD, NAPG, NARS1, NARS2, NAT9, NAV1, NBN, NCAPD3, NCAPG2, NCBP1, NCF2, NCF4, NCKAP1L, NCR3LG1, NDC1, NDFIP2, NDN, NDUFAB1, NDUFAF4, NDUFAF7, NDUFB6, NDUFV2, NECAB3, NECAP1, NES, NET1, NFAM1, NFATC1, NFATC4, NFE2L3, NFX1, NGLY1, NHSL3, NID2, NIP7, NIPA2, NIPAL1, NKD2, NKG7, NKRF, NLGN2, NLGN4X, NLN, NLRC4, NMD3, NME8, NNT, NOC3L, NOG, NOL10, NOL11, NOL6, NOM1, NOP2, NOP56, NOP58, NOTCH4, NOX4, NPEPPS, NR2C1, NRAS, NRGN, NRIP2, NRP1, NRROS, NSDHL, NSF, NSUN3, NSUN6, NT5C3A, NT5DC1, NUDCD1, NUDT12, NUDT15, NUDT21, NUFIP1, NUP153, NUP155, NUP205, NUP35, NUP37, NUP54, NUP98, NUS1, NXT2, OCRL, OGFOD1, OGT, OMA1, OMD, ORC3, ORC5, OSBP2, OSCAR, OSER1, OSGIN2, OTUD6B, OVOL1, OXNAD1, OXR1, P2RY12, P2RY13, P2RY14, P2RY6, P3H1, PAFAH1B2, PAFAH2, PAIP1, PAK1, PAK1IP1, PAK2, PALS1, PAN2, PAPOLG, PAQR3, PATL1, PCCB, PCDHB15, PCDHB4, PCNA, PCNP, PDCD10, PDCD1LG2, PDCD6IP, PDE1A, PDE5A, PDIK1L, PDK1, PDSS1, PDSS2, PDZD8, PEAR1, PERP, PEX11B, PEX13, PEX3, PFDN4, PFKFB2, PGAM5, PGD, PGF, PGK1, PGM2, PGM3, PGRMC1, PI4K2B, PIBF1, PIGA, PIGF, PIGN, PIK3C3, PIK3CB, PIK3CG, PIK3R4, PIK3R5, PILRA, PIP4K2A, PKIG, PKN2, PKN3, PKP2, PLA2G12A, PLD4, PLD6, PLEK, PLEKHA5, PLEKHA7, PLEKHB2, PLEKHF2, PLEKHG2, PLEKHO2, PLGRKT, PLRG1, PLS1, PLSCR4, PM20D2, PMPCB, PNN, POLB, POLD2, POLE3, POLG2, POLR1A, POLR1B, POLR2B, POLR2D, POLR3B, POLR3E, POLR3G, POLR3K, POMP, POT1, PPAT, PPCS, PPIA, PPID, PPIL4, PPM1B, PPM1F, PPME1, PPP1CB, PPP1CC, PPP1R12B, PPP1R12C, PPP1R15B, PPP1R21, PPP1R27, PPP1R9B, PPP3R1, PPP4R2, PPTC7, PRAM1, PRCD, PRDM12, PRF1, PRH1, PRIM1, PRIM2, PRKCB, PRKCI, PRKDC, PRKG1, PROSER1, PRPF3, PRR29, PRRT1, PRRX1, PRSS35, PRX, PSMA1, PSMA2, PSMA3, PSMA5, PSMB2, PSMC2, PSMC3IP, PSMC4, PSMD1, PSMD10, PSMD11, PSMD12, PSMD14, PSMD2, PSMD5, PSMD8, PSME3, PSME4, PSRC1, PSTPIP1, PTAR1, PTBP3, PTCD2, PTCH2, PTDSS1, PTER, PTGER1, PTGER3, PTGES3, PTGR3, PTGS1, PTH1R, PTP4A2, PTPN2, PTPN3, PTPN4, PTPN7, PTPRC, PTPRCAP, PTPRM, PUM2, PUS3, PUS7, PUS7L, QRSL1, RAB10, RAB11A, RAB18, RAB27B, RAB31, RAB33A, RAB3IL1, RAB6A, RABL3, RAD17, RAD18, RAD23B, RAD50, RAD51C, RADIL, RAN, RASEF, RASGRP3, RASGRP4, RASL10A, RASSF6, RB1CC1, RBBP5, RBM15, RBM17, RBM18, RBM25, RBM27, RBM28, RBM39, RBM47, RCAN1, RCBTB2, RCCD1, RCOR1, RCOR3, REPS1, RFFL, RFK, RFX3, RGL1, RGS18, RGS9, RHEB, RHOBTB2, RHOG, RHOT1, RHPN2, RINT1, RIPK2, RLF, RMI1, RNASE6, RNASEH1, RNF138, RNF166, RNF170, RNF43, RNFT1, RNFT2, RNGTT, RNMT, RPA3, RPAIN, RPAP2, RPE, RPL7L1, RPN1, RPP40, RRAD, RRM2, RSBN1L, RSL24D1, RSRC1, RSRC2, RTCA, RTKN2, RTN4IP1, RWDD3, RWDD4, S1PR4, SACK1B, SAMD10, SAMD11, SAMD12, SAMD13, SAMD14, SAMD3, SAMSN1, SASH3, SAXO6, SBNO1, SCAF11, SCAMP1, SCARA3, SCARF2, SCCPDH, SCIMP, SCO1, SCOC, SCYL2, SDAD1, SDHAF3, SDHAF4, SEC24B, SEH1L, SELPLG, SEMA3F, SEMA4C, SEMA6C, SEMA7A, SENP2, SERAC1, SERBP1, SET, SETD4, SETD6, SETD9, SETDB1, SGK3, SH2B3, SH3PXD2A, SH3RF3, SH3TC1, SIGLEC10, SIGLEC14, SIGLEC5, SIRPB2, SIT1, SLAMF1, SLAMF6, SLC10A6, SLC12A5, SLC15A3, SLC25A13, SLC25A21, SLC25A24, SLC25A3, SLC25A32, SLC25A33, SLC25A40, SLC25A5, SLC30A9, SLC31A1, SLC33A1, SLC35A2, SLC35A3, SLC35B3, SLC35D2, SLC35F5, SLC37A2, SLC37A3, SLC38A1, SLC39A13, SLC44A1, SLC45A1, SLC4A5, SLC5A3, SLC7A7, SLC8A1, SLC8A3, SLC9A9, SLCO1C1, SLCO2B1, SLIT3, SLK, SMAD4, SMAD6, SMAP2, SMARCAD1, SMARCD1, SMARCD3, SMC1A, SMC3, SMC4, SMC5, SMIM15, SMNDC1, SMS, SMUG1, SNAPC3, SNED1, SNPH, SNRNP27, SNRNP48, SNRPG, SNX13, SNX14, SNX20, SNX4, SNX6, SORBS3, SOWAHC, SPATS2, SPDYA, SPDYE3, SPI1, SPIDR, SPIN3, SPN, SPOPL, SPRED1, SPTLC1, SPTY2D1, SRD5A1, SRFBP1, SRGN, SRP54, SRP72, SRPK2, SRSF11, SRSF3, SRSF6, SSBP1, SSR1, SSX2IP, ST8SIA4, STAG2, STAM2, STARD7, STAT1, STAT5A, STAT5B, STEAP4, STIP1, STK24, STK39, STMN2, STOM, STRN, STT3B, STX11, STX3, STYK1, SUGP2, SULF1, SUPT16H, SUPT7L, SUSD6, SUV39H2, SUZ12, SYN1, SYN3, SYNC, SYNCRIP, SYNE4, SYPL1, TAF11, TAF1B, TAF4B, TAF5L, TARBP1, TARBP2, TAX1BP1, TBC1D10C, TBC1D15, TBC1D23, TBC1D7, TBK1, TBKBP1, TBX2, TBXAS1, TC2N, TCAIM, TCEA1, TCF7L1, TCP1, TDRD10, TERT, TESPA1, TEX10, TFDP1, TFG, TFPI, TFRC, TGFBI, TGFBR2, THAP5, THBS1, THEMIS2, THOC1, THUMPD1, THUMPD2, THUMPD3, TICRR, TIFA, TIGD1, TIGD2, TIMM10B, TIMM21, TIMMDC1, TIMP4, TIPE2, TIPE3, TIPRL, TLL1, TLR4, TM4SF18, TM9SF2, TMA16, TMCC2, TMED2, TMED5, TMEM106B, TMEM109, TMEM121, TMEM123, TMEM126B, TMEM132E, TMEM135, TMEM144, TMEM161B, TMEM165, TMEM168, TMEM17, TMEM170A, TMEM18, TMEM184B, TMEM184C, TMEM200A, TMEM209, TMEM33, TMEM38A, TMEM38B, TMEM41A, TMEM59L, TMEM68, TMEM70, TMEM86A, TMPO, TMTC3, TMX2, TNFRSF1B, TNFRSF8, TNFSF8, TNN, TNS2, TOB1, TOP1, TOPORS, TPD52, TPMT, TPP2, TPSAB1, TRAF3IP3, TRAIP, TRAPPC13, TRAPPC8, TREM2, TRIB3, TRIM2, TRIM27, TRIM33, TRMT10A, TRMT10C, TRMT5, TROAP, TRPM7, TRUB1, TSG101, TSLIG3A, TSLIG3B, TTC27, TTC9C, TTLL13, TWF1, TXN, TXNDC9, TXNL1, TXNRD1, TYW5, UBA6, UBAP2, UBE2G1, UBE2H, UBE2N, UBE2R2, UBE2V2, UBE2W, UBE3A, UBE3C, UBQLN1, UBTD1, UBXN2B, UCHL3, UEVLD, UGT8, UHMK1, UNC5C, UPF3B, UQCC1, UQCRC2, URB2, USHBP1, USO1, USP1, USP14, USP15, USP18, USP28, USP33, USP42, USP45, USP6NL, UTP15, UTP18, UTP20, VAMP5, VAPA, VASH1, VAT1L, VAV1, VBP1, VCAM1, VCPIP1, VDAC1, VDAC3, VKORC1L1, VPS26A, VPS33A, VPS4B, VPS54, VRK1, VRK2, VRK3, VSIG4, VTA1, VTN, WASL, WBP1L, WDHD1, WDR3, WDR33, WDR36, WDR43, WDR45B, WDR5B, WDR73, WDSUB1, WFDC1, WIPF1, WNT9B, WRN, WSB2, WSCD1, WSCD2, WTIP, WWC3, XKR9, XPO4, XRCC4, XRN1, XRN2, XYLB, YAF2, YES1, YIPF4, YRDC, YTHDC1, YTHDF2, YTHDF3, YWHAQ, YY1, ZBED8, ZBTB11, ZBTB33, ZBTB47, ZC3H14, ZC3H15, ZCCHC7, ZDHHC13, ZDHHC20, ZDHHC21, ZDHHC5, ZFAND1, ZFP36, ZFP62, ZFP91, ZMPSTE24, ZMYM1, ZMYM3, ZNF12, ZNF143, ZNF232, ZNF251, ZNF277, ZNF28, ZNF362, ZNF367, ZNF440, ZNF467, ZNF468, ZNF562, ZNF572, ZNF620, ZNF7, ZNF749, ZNF800, ZNF831, ZRANB2, ZSCAN16, ZW10, ZZZ3
